Paper: PMC9467421
Source: Rummagene, which extracts columns of genes from supplementary tables. Genes are given as human symbols even where the study used another organism, and not in the table's order.

Column: 11033_2022_Article_7820.nxml--Target
Caption: in IIPs and post-Covid fibrosis and their targets and functions are summarized in Table **1**  Table 1CAV1HMGA2TGFBR2PPARγADAMTS-1COL5A13’ UTR of SARS-CoV-2, BCL2, PI3KFasSIRT1SHIP-1, liver X receptor, Mep1aCaveolin-1FAM13ALOX1HMGA2SHHADAM17
Genes (9): ADAM17 ADAMTS1 CAV1 COL5A1 FAM13A HMGA2 SHH SIRT1 TGFBR2
